Gene lists read by software from the paper's tables and supplementary files (Rummagene). Names were converted to human gene symbols, whatever the organism studied; row order is not kept.

Genes (28): AK9, ALS2CL, ANO6, ARFIP1, CDC20, DAG1, DDX28, EIF3A, EIF4H, ERCC5, GTF2F2, IP6K2, KRT18, LOXL3, MAK16, MAN2A1, MAP3K20, NOP58, PRKCD, PYGO2, RAB8B, RBSN, RPLP0, RPS9, STX4, TIMM21, TRAPPC8, WDR75
Column: cancers-12-01208.nxml--Gene_Expression
Caption: performing signatures were further investigated, and their probes and associated genes are listed in **Table 6**  Protein binding, cellular component organization, and gene expression methylation signatures’ probes, associated genes, and gene descriptionsGeneTBC1D7AMACRARHGAP21CANT1BCL2L13TMBIM6LOXL3CCPG1ZNF670AP2B1APOA1BPFAM219AAZI2PPIATRAPPC6BHSD17B4CLK1POLR2FVPS28MRPL4NAGAZC3H10NELFSSR1OGFRPITPNA-AS1KLF13IFNGR1HTTHILPDA

Genes (29): BHLHE40, CDC37, CPSF4, DDX28, DKKL1, EED, ENO1, FOXK2, GCN1, GLT8D1, GTF2F2, IMP3, ISCU, KDM1B, KDM5A, LOXL3, MED13L, MRPL44, NSUN4, PDCD4, PNPLA7, POP7, PRMT1, PSMD14, RAB3GAP1, TRADD, TSN, TSTD2, ZCCHC9
Column: cancers-12-01208.nxml--Unnamed_4

Genes (29): AMACR, AP2B1, ARHGAP21, AZI2, BCL2L13, CANT1, CCPG1, CLK1, FAM219A, HILPDA, HSD17B4, HTT, IFNGR1, KLF13, LOXL3, MRPL4, NAGA, NAXE, NSMF, OGFR, POLR2F, PPIA, SSR1, TBC1D7, TMBIM6, TRAPPC6B, VPS28, ZC3H10, ZNF670
Column: cancers-12-01208.nxml--Unnamed_7

Paper: PMC7281220
